Gene lists read by software from the paper's tables and supplementary files (Rummagene). Names were converted to human gene symbols, whatever the organism studied; row order is not kept.

Genes (26): ACSL4, EFEMP1, MNDA, TFRC, P3H1, ARCN1, LCN2, B3GALT4, PIGR, MASP2, FCN1, CRP, ANXA3, CTSG, PTPRC, CAPG, HLA-F, EPPK1, PROS1, ACLY, ANXA2, TECR, VWA1, SRSF5, ANXA1, PRRC1
Column: proteomes-13-00027.nxml-Table_1-Protein

Genes (38): TECR, ALPL, ITGB2, MASP2, MPO, CAPG, PRRC1, LGALS3, SRSF5, ANXA1, ARCN1, GBA1, EFEMP1, CRP, LTF, VWA1, PROS1, LCN2, EPPK1, FCN1, P3H1, SERBP1, ANXA3, PKM, MNDA, CTSG, TFRC, PTPRC, ME2, ANXA2, GALNT2, ACLY, PIGR, ACSL4, THBS1, ITGAM, AKR1B15, HLA-F
Column: proteomes-13-00027.nxml-Table_1-Gene

Paper: PMC12285994
